Paper: PMC11835575
Source: Rummagene, which extracts columns of genes from supplementary tables. Genes are given as human symbols even where the study used another organism, and not in the table's order.

Column: main.nxml-Table_2-Gene
Genes (13): ACAN COL10A1 COL1A1 COL2A1 CXCL8 IL10 IL6 MMP13 MMP3 MT-CO2 RPLP0 RUNX2 VCAN

Column: mmc1.docx-0-Gene_symbol
Genes (176): A2M ACAN ACE2 ACVR1 ACVR1B ADAMTS13 AHNAK ANGPT1 ANGPT2 ANPEP APLN APOA2 ATRN AVP B3GNT2 BACE1 BCL2L2 BCOR BLK BLMH BMPR2 C3 C7 CCL1 CCL17 CCN5 CCR3 CD93 CDH13 CDH6 CDKN1B CEACAM1 CEACAM8 CFD CFHR4 CHGA CHRDL1 CHRDL2 CKM CLC CLDN4 CLU CNTN2 CRKL CSF3 CST4 CTSB CTSS CXCL1 CXCL11 CXCL13 CXCL6 DEFB1 DEFB4A DKKL1 DLL1 DMWD DNAJB1 DNER DPP4 ECHS1 ECM1 EFEMP1 EPHA2 EPHA8 EPHB2 EPHB3 ERAP2 EXTL2 EZR F2 FABP5 FAP FETUB FGA FGF12 FGF5 FST GALNT2 GAS1 GCG GFRA4 GH1 HAMP HCRT HEXB HGF HP HSPA1A HSPE1 IFNB1 IFNG IGF2BP2 IL13 IL15RA IL17RA IL17RB IL1R2 IL1RAPL2 IL2 IL21 IL2RA IL36R IL5 IL5RA IL9 ILK INHBC INSR ITGAL KLK5 KLK7 KRAS KREMEN2 KRT20 LAMC1 LGALS3BP LGALS7 LIFR LTBP2 LTK MATK MFAP5 MGP MMP13 MUSK MYH2 NAMPT NOTCH1 NPM1 NPTX1 NRG2 NRG3 NUCB2 PARVB PDGFA PGM1 PLAU PLG PODXL POMC PRDX3 PTHLH PYGB PYY RAN RARRES2 RECK ROR2 RYK S100A12 SAA4 SCG5 SEMA7A SIGLEC9 SIM2 SLC2A1 SLPI SOD1 SPEN TFF1 THPO TMPRSS5 TNC TNF TNFRSF10C TNFRSF1A TNFSF4 TPM1 TXNRD2 USP14 VEGFA VEGFC WFIKKN1 XIAP ZFHX3
